Paper: PMC12749741
Source: Rummagene, which extracts columns of genes from supplementary tables. Genes are given as human symbols even where the study used another organism, and not in the table's order.

Column: 41598_2025_Article_28656.nxml-Table_2-Gene
Genes (34): KCNQ5 PPP2R5C KCNJ12 FOXF1 LIFR CNRIP1 IKZF1 TFPI2 C9orf50 BMP3 SNCA COL25A1 MAL SDC2 SEPTIN9 HAND1 CLIP4 FBN1 BCAT1 ZNF132 NPY GATA5 ADHFE1 MPPED2 GRIA4 NDRG4 TWIST1 WIF1 PDE10A VIPR2 SHOX2 METAP1D SPART ZNF304

Column: 41598_2025_28656_MOESM3_ESM.docx-1-gene
Genes (35): NPY IKZF1 SNCA C9orf50 FOXF1 WIF1 SHOX2 OPLAH ZNF132 SDC2 LIFR PDE10A GATA5 GRIA4 KCNQ5 TFPI2 CNRIP1 COL25A1 SEPTIN9 SPART PPP2R5C TWIST1 MPPED2 NDRG4 CLIP4 MAL ZNF304 METAP1D BMP3 VIPR2 BCAT1 ADHFE1 HAND1 KCNJ12 FBN1
